Paper: PMC12811428
Gene lists read by software from the paper's tables and supplementary files (Rummagene). Names were converted to human gene symbols, whatever the organism studied; row order is not kept.

Column: mmc1.pdf-3-Gene
Genes (6): IREB2 SLC40A1 HAMP GAPDH ACO1 TFRC
